Paper: PMC9575286
Source: Rummagene, which extracts columns of genes from supplementary tables. Genes are given as human symbols even where the study used another organism, and not in the table's order.

Column: 13024_2022_572_MOESM1_ESM.xlsx-Supplementary_table_5-Supplementary_table_5_Summary_of_pathology_targeted_localised_proteomics_studies
Caption: of tau also significantly influence protein interactions, sub-cellular localisation, and aggregation propensity of tau [2**1**]  Additional file 1: Supplementary Table 1. List of post-translational modifications detected on tau across AD, AGD, CBD, PiD and PSP. Supplementary Table 2. Summary of human tau interactome and localised pathology proteomics studies. Supplementary Table 3. Summary of rodent Tau interactome studies. Supplementary Table 4. Gene Ontology Molecular Function Gene Sets and Enrichment Statistics. Supplementary Table 5. Summary of pathology targeted localised proteomics studies. Supplementary Table 6. GO cellular component comparison gene sets used for figure 3B
Genes (2394): A2ML1 AAK1 AARS1 AASDHPPT ABAT ABCA2 ABCB4 ABCE1 ABCF1 ABHD10 ABHD12 ABHD6 ABI1 ABI2 ABR ACAA2 ACAD8 ACAD9 ACADM ACADSB ACADVL ACAT1 ACBD3 ACLY ACO2 ACOT2 ACOT7 ACOT9 ACP2 ACSL1 ACSL3 ACSL4 ACSL6 ACSS1 ACTB ACTBL2 ACTC1 ACTG1 ACTL6B ACTN1 ACTN2 ACTN4 ACTR10 ACTR1A ACTR1B ACTR2 ACTR3 ACTR3B ADAM21 ADAM22 ADAMTSL4 ADAR ADD1 ADD2 ADD3 ADGRD2 ADGRL1 ADGRL3 ADH5 ADRM1 AFG3L2 AGAP2 AGAP3 AGFG1 AGK AGPAT1 AGPAT3 AHCYL1 AHSA1 AIFM1 AIMP1 AIMP2 AIP AK1 AK3 AK4 AK5 AKAP12 AKAP5 AKAP8L AKAP9 AKR1A1 AKR1B1 AKR7A2 ALB ALDH1L1 ALDH2 ALDH3A2 ALDH4A1 ALDH5A1 ALDH6A1 ALDH9A1 ALDOA ALDOC AMPH AMY1A ANK2 ANK3 ANKHD1 ANKRD17 ANKS1B ANP32A ANP32E ANXA1 ANXA2 ANXA5 ANXA6 ANXA7 AP1B1 AP1G1 AP1M1 AP1S1 AP2A1 AP2A2 AP2B1 AP2M1 AP2S1 AP3B2 AP3D1 AP3M2 AP3S1 APBA1 APBA2 APEH API5 APLP2 APMAP APOA1 APOD APOE APOL2 APOO APOOL APP APPL1 APRT AQP4 ARCN1 ARF1 ARF4 ARF5 ARF6 ARFGAP1 ARFGAP2 ARFGEF2 ARFGEF3 ARFIP2 ARG1 ARHGAP1 ARHGAP26 ARHGAP35 ARHGAP44 ARHGDIA ARHGEF11 ARHGEF2 ARHGEF7 ARIH1 ARL1 ARL2 ARL3 ARL6IP5 ARL8A ARL8B ARMC1 ARMC10 ARMC8 ARMCX3 ARNT2 ARPC2 ARPC3 ARPC4-TTLL3 ARPC5L ASAH1 ASNS ASPH ASPRV1 ASTN1 ATAD3A ATAT1 ATCAY ATG3 ATIC ATL1 ATL2 ATP13A1 ATP1A1 ATP1A2 ATP1A3 ATP1B1 ATP1B2 ATP1B3 ATP2A2 ATP2B1 ATP2B2 ATP2B3 ATP2B4 ATP2C1 ATP5F1A ATP5F1B ATP5F1C ATP5F1D ATP5IF1 ATP5ME ATP5MF-PTCD1 ATP5MG ATP5MK ATP5PB ATP5PD ATP5PO ATP6AP1 ATP6AP2 ATP6V0A1 ATP6V0C ATP6V0D1 ATP6V1A ATP6V1B2 ATP6V1C1 ATP6V1D ATP6V1E1 ATP6V1F ATP6V1H ATP8A1 ATP9A ATPAF1 ATRX ATXN10 ATXN2 AVL9 AXDND1 AZGP1 AZU1 B3GAT3 B4GALNT1 B4GAT1 BABAM1 BAG6 BAIAP2 BANF1 BASP1 BAX BCAN BCAP29 BCAP31 BCAS3 BCL2L13 BCLAF1 BCR BDH1 BEGAIN BET1 BIN1 BLMH BLVRA BLVRB BNIP1 BNIP3 BPHL BPIFB1 BPNT2 BRAF BRD2 BRI3BP BRINP1 BRK1 BRSK1 BSCL2 BSG BSN BZW1 C1QB C1QBP C1QL3 C2CD2L C3 C4A CA2 CAB39 CAB39L CACNA1E CACNA2D1 CACNB2 CACNG8 CACYBP CADM1 CADM2 CADM3 CADM4 CADPS CALCOCO1 CALM1 CALML5 CALR CALU CAMK1 CAMK1D CAMK2A CAMK2B CAMK2D CAMK2G CAMK4 CAMKK1 CAMKV CAMLG CAMSAP2 CAND1 CAND2 CANX CAP1 CAP2 CAPG CAPN1 CAPNS1 CAPRIN1 CAPZA1 CAPZA2 CAPZB CASP14 CAT CBR1 CBR3 CBX3 CBX5 CCAR2 CCDC43 CCDC47 CCDC6 CCDC88A CCDC90B CCDC91 CCDC92 CCNY CCS CCT2 CCT3 CCT4 CCT5 CCT6A CCT6B CCT7 CCT8 CD200 CD44 CD47 CD59 CD81 CD84 CD9 CDC37 CDC42 CDC42BPB CDC50A CDC73 CDH11 CDH13 CDH2 CDIPT CDK1 CDK14 CDK5 CDSN CELF1 CELF2 CELF4 CELF5 CEND1 CEP170 CEP170B CEP41 CEPT1 CFAP43 CFL1 CFL2 CHCHD3 CHCHD6 CHD2 CHD3 CHD4 CHID1 CHMP1A CHMP2A CHMP2B CHMP3 CHMP4B CHMP6 CHN1 CHN2 CIAPIN1 CIRBP CISD1 CISD2 CKAP4 CKAP5 CKB CKMT1A CKMT1B CLASP1 CLASP2 CLDN11 CLIC4 CLINT1 CLIP1 CLIP2 CLIP3 CLPTM1 CLTA CLTB CLTC CLTCL1 CLU CLUH CLVS1 CLVS2 CMAS CMPK1 CMTM4 CNDP2 CNIH2 CNKSR2 CNN2 CNN3 CNOT10 CNP CNR1 CNRIP1 CNTN1 CNTN2 CNTNAP1 CNTNAP2 COASY COL1A1 COL1A2 COL25A1 COL4A1 COL4A2 COMT COPA COPB1 COPB2 COPE COPG1 COPS2 COPS3 COPS4 COPS5 COPS6 COPS7A COPS8 COPZ1 COQ8A COQ9 CORO1A CORO1C CORO2B CORO7-PAM16 COTL1 COX4I1 COX5A COX5B COX6C COX7A2 COX7A2L COXFA4 CPA4 CPD CPLX2 CPNE4 CPNE6 CPSF6 CRACDL CRAT CRB1 CREG1 CREG2 CRIP2 CRK CRKL CRMP1 CRNN CRYAB CRYL1 CRYM CRYZ CS CSDE1 CSE1L CSNK1A1 CSNK1D CSNK1E CSNK2A1 CSNK2A2 CSNK2B CSRP1 CST3 CST4 CST6 CSTA CSTB CTBP1 CTNNA2 CTNNB1 CTNNBL1 CTNND2 CTPS1 CTSD CTSG CTTN CTTNBP2 CUL2 CUL3 CUL4B CUL5 CYB5B CYB5R1 CYB5R3 CYC1 CYFIP1 CYFIP2 CYP46A1 CYRIA CYRIB DAD1 DARS1 DAZAP1 DBN1 DBNL DBT DCAKD DCD DCLK1 DCLK2 DCPH1 DCTN1 DCTN2 DCTN3 DCTN4 DCTN5 DDAH1 DDAH2 DDB1 DDOST DDRGK1 DDX1 DDX17 DDX39B DDX3X DDX42 DDX46 DDX5 DDX6 DECR1 DGKE DGKG DGKQ DGKZ DGLUCY DHRS7 DHX15 DHX30 DHX9 DIAPH1 DIRAS1 DIRAS2 DKK3 DLAT DLD DLG1 DLG2 DLG3 DLG4 DLGAP1 DLST DMBT1 DMTN DMXL2 DNAH10 DNAH12 DNAH5 DNAJA1 DNAJA2 DNAJA3 DNAJB1 DNAJB11 DNAJB14 DNAJB2 DNAJB4 DNAJB6 DNAJC11 DNAJC3 DNAJC5 DNAJC6 DNAJC7 DNM1 DNM1L DNM3 DNMBP DOCK10 DOCK4 DPM1 DPM3 DPP10 DPP6 DPY19L1 DPYSL2 DPYSL3 DPYSL4 DPYSL5 DRG1 DRG2 DSC1 DSC3 DSG1 DSP DST DSTN DTNA DUSP3 DYNC1H1 DYNC1I1 DYNC1LI1 DYNC1LI2 DYNLL1 DYNLL2 EARS2 EBP ECHS1 ECM1 ECPAS EEA1 EEF1A1 EEF1A2 EEF1B2 EEF1D EEF1G EEF2 EFHD2 EFTUD2 EGLN1 EHD1 EHD3 EHD4 EIF1 EIF1AY EIF2AK2 EIF2B3 EIF2B4 EIF2S1 EIF2S3 EIF3A EIF3B EIF3CL EIF3E EIF3F EIF3G EIF3H EIF3I EIF3K EIF3L EIF3M EIF4A1 EIF4A2 EIF4A3 EIF4E EIF4G1 EIF4G2 EIF4G3 EIF4H EIF5 EIF5A EIF5B ELAPOR1 ELAPOR2 ELAVL1 ELAVL2 ELAVL3 ELAVL4 ELFN2 ELOB ELOC EMC1 EMC10 EMC2 EMC3 EMC4 EMC7 EMC8 EMD ENC1 ENDOD1 ENO1 ENO2 ENOPH1 ENTPD6 EPB41L1 EPB41L2 EPB41L3 EPDR1 EPHA4 EPHX1 EPM2AIP1 EPN1 EPRS1 EPS15L1 EPS8L2 ERC2 ERCC6 ERGIC1 ERLEC1 ERLIN1 ERLIN2 ERP29 ERP44 ESD ETF1 ETFA ETFDH EWSR1 EXOC1 EXOC2 EXOC3 EXOC4 EXOC5 EXOC7 EXOC8 EXOG EZR F8A1 FAAH FABP3 FABP5 FABP7 FAF2 FAM120A FAM162A FAM169A FAM171A1 FAM20B FAM234B FAM3C FARP1 FARSA FARSB FASN FBL FBLL1 FBXL16 FBXO2 FDPS FDX1 FDXR FGA FGB FGG FH FHL1 FIS1 FKBP15 FKBP1A FKBP2 FKBP3 FKBP4 FKBP5 FKBP8 FLG FLG2 FLOT1 FLOT2 FMNL2 FMR1 FN3K FRRS1L FSCN1 FSD1 FTH1 FTL FUNDC2 FUS FXR1 FXR2 FXYD1 FXYD7 FYN G3BP1 G3BP2 G6PD GABBR1 GABBR2 GABRA1 GABRA2 GABRA3 GABRA5 GABRB2 GABRB3 GAD2 GANAB GAP43 GAPDH GARS1 GAS1 GAS7 GATAD2B GDA GDAP1 GDAP1L1 GDE1 GDI1 GDI2 GET3 GET4 GFAP GFM1 GFOD1 GFUS GGCT GGH GHITM GIPC1 GIT1 GJA1 GK GLG1 GLIPR2 GLOD4 GLRX3 GLRX5 GLS GLTP GLUD1 GLUD2 GLUL GM2A GMFB GNA11 GNA13 GNAI1 GNAI2 GNAO1 GNAQ GNAS GNAZ GNB1 GNB2 GNB5 GNG12 GNG2 GNG3 GNG7 GOLGA2 GOLGA3 GOLGA5 GOLGB1 GOLM1 GOLM2 GOPC GOT1 GOT2 GPD1L GPD2 GPHN GPHRA GPI GPM6A GPM6B GPNMB GPR132 GPRASP2 GPRIN1 GPS1 GPX4 GRAMD1B GRHPR GRIA1 GRIA2 GRIA3 GRIN1 GRIN2B GRIPAP1 GRK2 GRM5 GRM7 GRPEL1 GRSF1 GSDMA GSK3A GSK3B GSN GSR GSTK1 GSTM1 GSTM2 GSTM3 GSTO1 GSTP1 GTF2I GTF3C4 GTPBP4 GUCY1B1 GUK1 H1-4 H2AC20 H2BC11 H2BC12 H3-3B H3-7 HACD2 HACD3 HADHA HADHB HAGH HAL HAPLN1 HAPLN2 HARS1 HAX1 HBA2 HBB HBD HDAC2 HDLBP HEBP1 HEPACAM HERC4 HGS HIBCH HID1 HIGD2A HINT1 HINT2 HK1 HKDC1 HLA-A HLA-C HLA-DRA HMGCS1 HMOX2 HNRNPA0 HNRNPA1 HNRNPA2B1 HNRNPA3 HNRNPAB HNRNPC HNRNPCL4 HNRNPD HNRNPDL HNRNPF HNRNPH1 HNRNPH2 HNRNPH3 HNRNPK HNRNPL HNRNPLL HNRNPM HNRNPR HNRNPU HNRNPUL1 HNRNPUL2 HOMER1 HOOK3 HP1BP3 HPCA HPCAL1 HPCAL4 HRNR HSD17B10 HSD17B12 HSD17B4 HSDL1 HSDL2 HSP90AA1 HSP90AB1 HSP90B1 HSPA12A HSPA12B HSPA13 HSPA1B HSPA2 HSPA4 HSPA4L HSPA5 HSPA6 HSPA8 HSPA9 HSPB1 HSPD1 HSPG2 HSPH1 HTT HUWE1 HYOU1 IARS1 IARS2 IBA57 ICAM5 IDH1 IDH2 IDH3A IDH3B IDH3G IFIT1 IGLL5 IGSF21 IGSF23 IGSF8 ILF2 ILF3 IMMT IMPDH2 INA INF2 INPP1 IPO5 IPO7 IQSEC1 IQSEC2 IRAG2 IRGQ ISOC2 ITFG1 ITGAV ITGB2 ITM2B ITM2C ITPKA ITPR1 ITSN1 IVD JAGN1 JCHAIN JUP KALRN KARS1 KBTBD11 KCNAB2 KCNH3 KCNQ2 KCTD12 KDELR1 KDSR KHDRBS1 KHDRBS3 KHSRP KIAA0513 KIF1A KIF1B KIF20B KIF21A KIF2A KIF3A KIF3C KIF5C KPLCE KPNA1 KPNA2 KPNA3 KPNA4 KPNA6 KPNB1 KPRP KRAS KRT1 KRT10 KRT13 KRT14 KRT15 KRT16 KRT17 KRT19 KRT2 KRT23 KRT27 KRT3 KRT31 KRT34 KRT36 KRT4 KRT5 KRT6A KRT6B KRT71 KRT72 KRT73 KRT75 KRT77 KRT78 KRT80 KRT81 KRT84 KRT9 KTN1 KYAT3 L1CAM LACRT LAMA3 LAMP1 LAMP2 LAMP5 LAMTOR1 LAMTOR4 LANCL1 LANCL2 LARP1 LARS1 LAS1L LASP1 LCN1 LDHA LDHAL6B LDHB LETM1 LGALS7B LGALS8 LIN7A LIN7C LINGO1 LLGL1 LMAN1 LMAN2 LMBRD1 LMBRD2 LMNA LMNB1 LMNB2 LNPEP LNPK LOC102724594 LONP1 LPCAT4 LRP11 LRPAP1 LRPPRC LRRC40 LRRC47 LRRC59 LRRC7 LRRFIP1 LSAMP LTA4H LTF LUC7L2 LUZP1 LXN LY6H LYPLAL1 LYZ LZTFL1 M6PR MACF1 MACROD1 MACROH2A1 MADD MAEL MAG MAGI3 MAIP1 MAL2 MAN1A2 MANBAL MAOA MAOB MAP1A MAP1B MAP1LC3A MAP1LC3B2 MAP2 MAP2K1 MAP2K2 MAP2K4 MAP4 MAP6 MAP7 MAPK1 MAPK10 MAPK3 MAPRE1 MAPRE2 MAPRE3 MAPT MARCHF5 MARCKS MARCKSL1 MARK1 MARK2 MARK3 MARS1 MAST2 MATR3 MBD5 MBLAC2 MBOAT7 MBP MCCC1 MCU MDH1 MDH2 ME1 ME2 ME3 MECP2 METAP1 MFF MFN2 MGST3 MIA2 MIA3 MICAL1 MICOS10 MICOS13 MICU3 MIEN1 MIF MIMS1 MINK1 MLEC MLF1 MLF2 MMAB MMGT1 MMUT MOB1B MOB2 MOG MOGS MPC1 MPC2 MPO MPV17 MRPL1 MRPS22 MT-ATP6 MT-CO1 MT-CO2 MT-CO3 MT-ND1 MT-ND4 MT-ND5 MTCH1 MTCH2 MTCL1 MTCL3 MTDH MTFR1L MTHFD1 MTOR MTPN MTX1 MTX2 MUC5B MUCL1 MXRA7 MYADM MYEF2 MYH10 MYH14 MYH9 MYL12A MYL6 MYLK MYO18A MYO1B MYO1E MYO5A NAA15 NACA NAE1 NAGK NAMPT NANS NAP1L1 NAP1L4 NAPA NAPB NAPG NAXE NBEA NCALD NCAM1 NCAM2 NCAN NCCRP1 NCDN NCEH1 NCKAP1 NCLN NCOA5 NCOA7 NCS1 NCSTN NDFIP2 NDRG1 NDRG2 NDRG4 NDUFA10 NDUFA12 NDUFA13 NDUFA5 NDUFA6 NDUFA7 NDUFA8 NDUFA9 NDUFAF4 NDUFB10 NDUFB11 NDUFB3 NDUFB4 NDUFB5 NDUFB6 NDUFB8 NDUFB9 NDUFC2 NDUFC2-KCTD14 NDUFS1 NDUFS2 NDUFS3 NDUFS4 NDUFS5 NDUFS6 NDUFS7 NDUFS8 NDUFV1 NDUFV2 NEBL NECAB1 NECAP1 NECTIN1 NEDD4L NEFH NEFL NEFM NEGR1 NEMF NFASC NFS1 NIPSNAP1 NIPSNAP2 NLGN4Y NLN NLRC4 NME1 NMT1 NNT NOL12 NOLC1 NOMO1 NONO NOP56 NOP58 NOVA1 NOVA2 NPEPPS NPM1 NPM3 NPTN NPTX1 NPTXR NQO1 NRAS NRCAM NRGN NRP2 NRXN1 NRXN2 NRXN3 NSDHL NSF NSFL1C NSUN2 NT5DC3 NTM NTRK2 NTRK3 NUAK1 NUCB1 NUCLEOLIN NUDC NUDCD3 NUDT13 NUMA1 NUP54 NUP85 NUP88 NUP93 NUTF2 OAT OCIAD1 OCRL OGA OGDH OGDHL OGT OLA1 OLFM1 OMG OPA1 OPALIN OPCML OPTN OSBP OSBPL1A OSTM1 OTUB1 OXCT1 OXR1 OXSR1 P4HB PA2G4 PABPC1 PABPC4 PABPN1 PACS1 PACSIN1 PACSIN2 PAFAH1B1 PAFAH1B2 PAFAH1B3 PAK1 PAK3 PALM PALM2AKAP2 PANK4 PARK7 PARP1 PBRM1 PC PCBP1 PCBP2 PCCA PCCB PCDH1 PCDH8 PCDHGC5 PCLO PCMT1 PCNX3 PCSK1N PCYOX1 PCYOX1L PCYT2 PDCD10 PDCD6IP PDE1A PDE2A PDE4B PDE4D PDHA1 PDHB PDHX PDIA3 PDIA4 PDIA6 PDK2 PDK3 PDPK1 PDXK PDXP PEA15 PEBP1 PELO PELP1 PEPD PEX11B PEX14 PEX5L PFKL PFKM PFKP PFN1 PFN2 PGAM1 PGAM5 PGAP1 PGBD5 PGD PGK1 PGK2 PGLS PGM1 PGM2L1 PGP PGRMC1 PGRMC2 PHACTR1 PHB1 PHB2 PHF24 PHGDH PHPT1 PHYHIP PHYHIPL PI4KA PICALM PICK1 PIGK PIGR PIGS PIK3C3 PIN1 PIP PIP4K2A PIP4K2B PIP4K2C PIP5K1C PITHD1 PITPNA PITPNB PITRM1 PKM PKP1 PKP2 PLA2G4B PLAA PLBD1 PLCB1 PLCH2 PLCL2 PLD3 PLEC PLEKHA1 PLIN1 PLIN3 PLLP PLP1 PLPBP PLPP3 PLPPR4 PLXNA1 PLXNA4 PMVK PNMA1 PNMA8A PNMA8B PNN PNP PNPLA6 POF1B POLR2E POLR2H POMGNT2 PON2 POR PORCN POTEF POTEJ PPFIA2 PPFIA3 PPFIA4 PPIA PPIB PPID PPIL1 PPIL3 PPM1E PPM1F PPM1H PPM1N PPME1 PPP1CA PPP1CB PPP1R12A PPP1R21 PPP1R7 PPP1R9A PPP1R9B PPP2CB PPP2R1A PPP2R2A PPP2R5C PPP2R5D PPP2R5E PPP3CA PPP3CB PPP3R1 PPP4R4 PPT1 PRAF2 PRB2 PRDX1 PRDX2 PRDX3 PRDX5 PRDX6 PREP PREPL PRH1 PRKACA PRKACB PRKAR1A PRKAR1B PRKAR2A PRKAR2B PRKCA PRKCB PRKCE PRKCG PRKCSH PRKDC PRKRA PRKX PRMT1 PRNP PRODH PRPF19 PRPF31 PRPF6 PRPF8 PRPS1 PRR4 PRRT2 PRSS1 PRXL2A PRXL2B PSAP PSAT1 PSD PSD3 PSD4 PSMA1 PSMA2 PSMA3 PSMA5 PSMA6 PSMA7 PSMA8 PSMB1 PSMB2 PSMB3 PSMB4 PSMB5 PSMB6 PSMC1 PSMC2 PSMC3 PSMC4 PSMC5 PSMC6 PSMD1 PSMD10 PSMD11 PSMD12 PSMD13 PSMD14 PSMD2 PSMD3 PSMD4 PSMD5 PSMD6 PSMD7 PSMD8 PSPC1 PTBP2 PTCHD3 PTEN PTGDS PTGES2 PTGES3 PTGES3L-AARSD1 PTGR1 PTK2B PTPA PTPN11 PTPN23 PTPN5 PTPRA PTPRD PTPRN PTPRS PTPRT PTPRZ1 PUF60 PUM1 PURA PURB PYCR3 PYGB PYGM QARS1 QDPR RAB10 RAB11A RAB11FIP5 RAB12 RAB14 RAB18 RAB1A RAB1B RAB21 RAB23 RAB24 RAB2A RAB2B RAB35 RAB39B RAB3A RAB3B RAB3C RAB3D RAB3GAP1 RAB4B RAB5A RAB5B RAB5C RAB6A RAB6B RAB6D RAB7A RAB8B RAB9A RABAC1 RABEP1 RABGAP1L RABGGTA RABL2B RABL3 RAC1 RACK1 RAD23A RAD23B RALA RALB RALGAPA2 RALY RALYL RAN RANBP1 RANBP2 RANBP6 RANGAP1 RAP1A RAP1GAP RAP1GDS1 RAP2A RAP2B RAPGEF2 RAPGEF6 RARS1 RASAL1 RASGRF1 RASGRF2 RBBP7 RBFOX1 RBFOX2 RBFOX3 RBM10 RBM12B RBM14 RBM26 RBM39 RBM4 RBM8A RBMX RBMXL1 RCAN1 RCC1 RCN1 RCN2 RDH11 RECQL REEP2 RELCH RER1 RFC4 RFK RGS14 RGS7 RHBDD2 RHEB RHOA RHOB RHOT1 RIPK3 RMDN3 RNF170 RNH1 ROCK2 ROGDI RPA1 RPH3A RPL10 RPL10A RPL11 RPL12 RPL13 RPL13A RPL14 RPL15 RPL17 RPL18 RPL18A RPL19 RPL21 RPL22 RPL23 RPL23A RPL24 RPL27 RPL27A RPL28 RPL29 RPL3 RPL30 RPL32 RPL35A RPL38 RPL4 RPL5 RPL6 RPL7 RPL7A RPL8 RPLP0 RPN1 RPN2 RPRD1A RPRD1B RPS10 RPS11 RPS12 RPS13 RPS14 RPS15 RPS15A RPS16 RPS18 RPS19 RPS2 RPS20 RPS23 RPS24 RPS25 RPS26 RPS27 RPS27L RPS3 RPS3A RPS4X RPS5 RPS6 RPS7 RPS8 RPS9 RPSA RRAGB RRAGC RRAS2 RSL1D1 RTCA RTCB RTN1 RTN3 RTN4 RTN4RL2 RTRAF RUFY3 RUSF1 RUVBL1 RUVBL2 RYR1 RYR2 S100A11 S100A7 S100A8 S100A9 S100P SACM1L SAE1 SAMHD1 SAMM50 SAR1A SAR1B SARS2 SART3 SASS6 SBDS SBF1 SBSN SCAI SCAMP1 SCAMP3 SCAMP5 SCARB2 SCCPDH SCD5 SCFD1 SCGB1D2 SCGB2A1 SCGN SCN2A SCN2B SCO1 SCO2 SCRN1 SCYL1 SDC3 SDCBP SDF4 SDHA SDHB SDR39U1 SEC14L2 SEC16A SEC22B SEC23A SEC23IP SEC24B SEC24C SEC31A SEC61A1 SEC61B SEC62 SEC63 SEL1L SELENBP1 SELENOF SELENOI SELENOT SEMG1 SEPTIN11 SEPTIN2 SEPTIN3 SEPTIN5 SEPTIN6 SEPTIN7 SEPTIN8 SEPTIN9 SERBP1 SERINC1 SERPINA1 SERPINA3 SERPINB10 SERPINB12 SERPINB3 SERPINB4 SERPINB7 SERTAD2 SESTD1 SETD3 SEZ6L SF3A1 SF3A3 SF3B1 SF3B2 SF3B3 SFN SFPQ SFT2D2 SFXN1 SFXN3 SFXN5 SGTA SGTB SH3GL1 SH3GL2 SH3GL3 SH3GLB1 SH3GLB2 SHANK3 SHMT2 SHROOM3 SHTN1 SIK3 SIRPA SIRT2 SIRT3 SIRT5 SKIC2 SKIC8 SKP1 SLC12A5 SLC16A2 SLC17A7 SLC1A2 SLC1A3 SLC1A4 SLC24A2 SLC25A1 SLC25A11 SLC25A12 SLC25A18 SLC25A22 SLC25A25 SLC25A27 SLC25A3 SLC25A4 SLC25A46 SLC25A5 SLC25A6 SLC2A3 SLC30A3 SLC30A9 SLC32A1 SLC35F6 SLC39A11 SLC39A7 SLC3A2 SLC41A3 SLC44A1 SLC44A2 SLC4A10 SLC4A4 SLC6A1 SLC6A17 SLC7A1 SLC7A14 SLC8A1 SLC8A2 SLC8A3 SLC9A6 SLK SMAP1 SMAP2 SMARCC2 SMC1A SMC3 SMPD3 SMR3B SMS SMU1 SNAP25 SNAP29 SNAP91 SNCA SNCB SNCG SND1 SNPH SNRNP200 SNRPD2 SNRPD3 SNTA1 SNU13 SNX1 SNX12 SNX2 SNX27 SNX3 SNX30 SNX32 SNX9 SOD1 SOD2 SON SORBS1 SORL1 SORT1 SPART SPCS2 SPCS3 SPHKAP SPR SPTAN1 SPTB SPTBN1 SPTBN2 SPTBN4 SQSTM1 SRCIN1 SREK1 SRGAP2 SRGAP3 SRI SRP14 SRP19 SRP54 SRP68 SRP72 SRPK2 SRPRB SRRT SRSF3 SRSF7 SSB SSBP1 SSR1 SSR3 SSR4 ST13 STAM STARD3NL STAT1 STAU1 STAU2 STIM1 STK32C STK39 STOM STOML2 STRAP STRN STT3A STT3B STUB1 STUM STX12 STX18 STX1A STX1B STX5 STX7 STXBP1 STXBP5 STXBP5L SUB1 SUCLA2 SUCLG1 SUGP2 SUGT1 SUMO3 SUN1 SUPT16H SURF4 SV2A SV2B SVIP SYAP1 SYCE1 SYCP1 SYN1 SYN2 SYN3 SYNCRIP SYNE1 SYNGAP1 SYNGR1 SYNGR3 SYNJ1 SYNPO SYNPR SYP SYPL1 SYT1 SYT12 SYT5 SYT7 SYVN1 TAB1 TADA2B TAGLN3 TALDO1 TARDBP TARS1 TARS3 TBC1D17 TBC1D24 TBCB TBCD TBL1XR1 TCERG1 TCF25 TCP1 TECR TENM2 TERF2IP TEX13C TFG TGM1 TGM3 TGM5 TGOLN2 THAP5 THNSL1 THOC3 THRAP3 THY1 TIAL1 TIMM23 TIMM44 TIMM50 TIPE3 TJP1 TKT TLN1 TLN2 TM7SF2 TM9SF2 TM9SF3 TM9SF4 TMED10 TMED2 TMED4 TMED7-TICAM2 TMED9 TMEM106B TMEM109 TMEM11 TMEM126A TMEM181 TMEM205 TMEM245 TMEM33 TMEM35A TMEM63B TMEM65 TMEM70 TMOD2 TMPO TMPPE TMT1A TMX1 TMX3 TMX4 TNC TNPO1 TNPO2 TNR TOLLIP TOM1 TOM1L2 TOMM20 TOMM22 TOMM34 TOMM40 TOMM70 TOP1 TOP2B TOR1AIP1 TP53BP1 TPD52 TPD52L2 TPI1 TPM1 TPM3 TPP1 TPPP TPR TPRG1L TPT1 TRA2B TRAP1 TRAPPC3 TRAPPC5 TRIM2 TRIM28 TRIM36 TRIO TRIP12 TRMT10C TRNT1 TSC2 TSC22D1 TSC22D2 TSFM TSLIG3A TSLIG3B TSN TSNAX TSPAN7 TTLL4 TTN TTYH1 TUBA1A TUBA4A TUBA8 TUBAL3 TUBB TUBB2A TUBB2B TUBB3 TUBB4A TUBB4B TUBB6 TUBB8 TUFM TWF1 TWF2 TXLNA TXN TXNDC5 TXNL1 TXNRD1 U2AF2 UBA1 UBA2 UBA3 UBA6 UBAP2L UBB UBE2D1 UBE2D3 UBE2K UBE2M UBE2N UBE2O UBE2QL1 UBE3A UBL5 UBQLN2 UBR4 UBXN1 UBXN4 UBXN6 UCHL1 UCHL3 UCHL5 UFL1 UGGT1 UGP2 UNC13B UNC13D UPF1 UQCRC1 UQCRC2 UQCRFS1 UQCRQ USE1 USO1 USP10 USP11 USP14 USP17L3 USP34 USP46 USP5 USP7 USP9X VAMP1 VAMP2 VAMP3 VAMP4 VAMP7 VAPA VAPB VARS1 VAT1 VCAN VCL VCP VCPIP1 VDAC1 VDAC2 VDAC3 VGF VGLL4 VILL VIM VKORC1L1 VMA21 VPS13A VPS16 VPS26A VPS26B VPS28 VPS29 VPS35 VPS4A VPS50 VPS51 VPS52 VPS53 VSNL1 VTA1 VTI1A VTI1B VXN WARS1 WASF1 WASF3 WASL WBP2 WDR1 WDR13 WDR37 WDR44 WDR47 WDR48 WDR7 WDR82 WFS1 WIPI2 WRNIP1 XPNPEP1 XPO1 XPO7 XPOT XRCC5 XRCC6 YARS1 YARS2 YIF1B YJEFN3 YKT6 YLPM1 YTHDF2 YWHAB YWHAE YWHAG YWHAH YWHAQ YWHAZ ZC3H11B ZFR ZG16B ZMPSTE24 ZMYM4 ZNF638 ZSCAN18 ZW10

Column: 13024_2022_Article_572.nxml--RBP
Caption: 7 studies assessing tau interactions in human post-mortem tissue or human cell lines identified **2**  Summary of tau interacting HNRNPs and select disease associated RNA binding proteins from human studiesHNRNPKHNRNPA1HNRNPA2B1HNRNPA3HNRNPA0HNRNPCHNRNPDHNRNPMHNRNPRHNRNPUPTBP1FUSSFPQG3BP1NONOPABPC1TARDBPTIA1
Genes (18): FUS G3BP1 HNRNPA0 HNRNPA1 HNRNPA2B1 HNRNPA3 HNRNPC HNRNPD HNRNPK HNRNPM HNRNPR HNRNPU NONO PABPC1 PTBP1 SFPQ TARDBP TIA1
